Paper: PMC8157333
Gene lists read by software from the paper's tables and supplementary files (Rummagene). Names were converted to human gene symbols, whatever the organism studied; row order is not kept.

Column: ol-22-01-12804.nxml--Gene_symbol; ol-22-01-12804.nxml--Unnamed_0
Caption: genes was also summarized as per their effect on immune response, as presented in **Table VI**  Immune analysis of candidate genesCommon namePSME4PPP3R1APPCTSHDDX3X
Genes (5): APP, CTSH, DDX3X, PPP3R1, PSME4
